Paper: PMC11316398
Source: Rummagene, which extracts columns of genes from supplementary tables. Genes are given as human symbols even where the study used another organism, and not in the table's order.

Column: biom2_suppl_final_v1_bbae384.docx-14-RefGene_Name
Genes (15): ACVR1C, CD96, TRIM72, HOXB2, RARB, PUM1, PAPSS2, SHB, ZC3H7B, DAB1, PGLYRP3, TPST1, PRKCB, CR1, PRKCZ

Column: biom2_suppl_final_v1_bbae384.docx-15-RefGene_Name
Genes (7): PRKCB, CR1, ZC3H7B, PUM1, TPST1, RARB, PRKCZ

Column: biom2_suppl_final_v1_bbae384.docx-16-Symbol
Genes (19): LYN, TGFBR2, ASH2L, C5AR2, GIT1, TYK2, IRF3, ADA, ARHGAP24, SP100, GRM2, P2RY13, TRIM25, HAPLN3, ADORA1, PAK1, BCR, RIPOR2, FGF23

Column: biom2_suppl_final_v1_bbae384.docx-17-Symbol
Genes (6): FGF23, GIT1, TGFBR2, TYK2, PAK1, GRM2
